Paper: PMC8807973
Source: Rummagene, which extracts columns of genes from supplementary tables. Genes are given as human symbols even where the study used another organism, and not in the table's order.

Column: main.nxml--Type
Caption: Studies have shown that circRNAs can affect m6A modification by regulating m6A regulators (**Table 3**)  Roles of circRNAs in the regulation of m6A modificationcircSTAG1ALKBH5METTL14IGF2BP1WTAPcircRAB11FIP1circ_0072083YTHDF1
Genes (15): YTHDF3 YTHDF2 METTL16 ZCCHC4 ZC3H13 ALKBH3 HNRNPA2B1 METTL14 ALKBH5 YTHDC2 WTAP RBMX METTL5 HNRNPC YTHDF1

Column: main.nxml--m
Genes (6): METTL14 YTHDF2 YTHDC1 METTL3 FTO VIRMA

Column: main.nxml--circRNA
Genes (5): METTL14 ALKBH5 YTHDF1 WTAP IGF2BP1
